Paper: PMC9511737
Gene lists read by software from the paper's tables and supplementary files (Rummagene). Names were converted to human gene symbols, whatever the organism studied; row order is not kept.

Column: 13046_2022_2493_MOESM1_ESM.docx-6-Name
Caption: TRIzol reagent (1**5**)  Additional file 1
Genes (8): ACSL4, ATF4, AADAC, AKT1, TFR2, HMOX1, GAPDH, SLC7A11
